Paper: PMC11730058
Source: Rummagene, which extracts columns of genes from supplementary tables. Genes are given as human symbols even where the study used another organism, and not in the table's order.

Column: S0924933824017693sup001.docx-0-genes
Genes (12): CRH, HTR1A, ADRA2A, MAOA, HTR5A, CNR1, PDE1A, CHRM2, TAC1, GAD2, CUX2, SST
